Gene lists read by software from the paper's tables and supplementary files (Rummagene). Names were converted to human gene symbols, whatever the organism studied; row order is not kept.

Genes (15): HDAC2, SH3TC1, ECHDC2, OR52W1, CEP120, HSPA12A, AP3B2, USP2, WWTR1, CD22, ARNT2, MAP3K14, CD7, MUL1, RPH3A
Column: v1.xml-Table_1-Gene_Name

Paper: PMC13772426
